Paper: PMC7037884
Source: Rummagene, which extracts columns of genes from supplementary tables. Genes are given as human symbols even where the study used another organism, and not in the table's order.

Column: BMRI2020-8047146.nxml--Gene
Caption: on their location—both in the brain region and on the DNA methylation position (Tables 1–**4**)  DNA methylation sites in GSE89706 for constructing the SCZ diagnostic modelSHANK3NLGN1GLI3PTPRSTSNAX-DISC1SHH
Genes (5): SHANK3, GLI3, NLGN1, PTPRS, SHH
